Paper: PMC10982566
Source: Rummagene, which extracts columns of genes from supplementary tables. Genes are given as human symbols even where the study used another organism, and not in the table's order.

Column: main.nxml-Table_2-Protein_name
Genes (9): HSPA1A, TNF, CD40, WIPI1, BCL2L11, IL10, SLC9C1, AKT1, IL6
